Paper: PMC9199554
Gene lists read by software from the paper's tables and supplementary files (Rummagene). Names were converted to human gene symbols, whatever the organism studied; row order is not kept.

Column: CN-20-16.nxml--Unnamed_1
Caption: **1**  Summary of the small-molecule activators of K2P channelsTREKTREK-1TREK-2TASK-3TASKTRESK
Genes (5): KCNK3 KCNK9 KCNK2 KCNK18 KCNK10
